Paper: PMC9926533
Gene lists read by software from the paper's tables and supplementary files (Rummagene). Names were converted to human gene symbols, whatever the organism studied; row order is not kept.

Column: v1.xml-Table_1-Defective_Gene
Genes (5): CTC1 PARN RTEL1 TINF2 WRAP53
